Gene lists read by software from the paper's tables and supplementary files (Rummagene). Names were converted to human gene symbols, whatever the organism studied; row order is not kept.

Genes (18): KMT5C, SETD1A, CBX6, DNMT1, NSD1, SCML1, CHD7, SND1, CBX7, CHD1, SMARCA2, PRMT6, TP53, RIOX1, SUV39H2, SMARCA4, SETD6, PCGF5
Column: 12864_2016_2375_MOESM3_ESM.xlsx-S5_-_CCLE_Expression_EPIGENETIC-Unnamed_1

Genes (383): PHLDA1, IER3, FERMT2, SH2D4A, FAM50B, ALDH2, SFN, NR1D2, ZNF256, TRIM38, DSG2, SP100, DBNDD2, BHLHE40, ZNF134, MAML2, PAPSS2, NUP210, DSP, EAF1, ZNF165, TMEM101, PYGL, ZNF518B, KLHL9, SPINT1, PDGFC, TBC1D2, ISL2, SH3BGRL, TMEM216, CDCA7L, ALCAM, PLEK2, DNAH14, SPART, HENMT1, TRIM59, CDS1, CSRP1, CHMP4C, TAP1, TES, SLC2A10, OBSL1, SPINT2, ARMCX1, RIOX1, ARMCX3, SHROOM3, DSE, SQOR, ZNF462, CPPED1, MYH10, ZNF503, ITPR3, FXYD5, LGALS3BP, ZNF550, ZNF880, HOXB7, LRRC8E, NETO2, MFSD11, MLF1, ZNF329, SVIP, ZNF785, NAP1L5, NPDC1, CBX7, FAM171A1, PLEKHG4, CDC42EP1, RANBP17, TMEM42, DZIP1, STAP2, TSPAN13, METRNL, TSTD1, STXBP2, S100A10, LGALS1, ATP10D, ME1, ZNF71, SCHIP1, OCLN, ELOVL7, ZNF14, MGST1, GSDME, ZNF709, NEDD4, PKP3, TSPO, NIBAN1, LAMB1, MAGED1, BNIP3, HLTF, TGFB1, SLC16A7, NRSN2, MYO1D, RAB31, CBS, GCA, MTAP, SHANK2, ZNF502, TRAF3IP2, DPP7, RND3, ZNF300, LYSMD2, TRAF5, LGALS8, CRIP2, CBR1, ZFP3, AKAP12, DUSP23, RAB34, CTSZ, TSPAN5, KIF15, MICB, ZNF618, FYN, SACK1H, AMOTL2, TSG101, HTATIP2, MGLL, ATP8B1, MGMT, MYO10, VPS35L, LRRK1, MARVELD2, TUBB6, VIM, SPAG16, CD44, PATJ, ZNF20, MAGEH1, P4HTM, GLMP, SMARCA1, ANKRD6, EMP3, CAVIN1, ZSCAN16, BOLA1, MTUS1, CHCHD10, ZFP28, PHGDH, ZNF597, F11R, VAMP8, SETD6, ZNF559, CAV1, NR3C1, ZNF91, PRSS23, SEMA3C, OSBPL6, ZNF585A, EPDR1, KLHL5, APOBEC3B, B3GALNT1, PPP1R13L, TCEAL8, CCN1, CHST15, SDSL, LRP12, AXL, ATXN1, TUSC3, STAT6, PNPLA4, LSR, SCML1, IFI35, POPDC3, IFI16, ZNF747, OCIAD2, PTGFRN, RPL39L, PARP8, ZNF717, PLEKHO1, FANCM, GSTO2, CPNE8, PHF11, ZNF420, CGAS, C19orf33, NNT, GSPT2, PTPRS, UBE2E2, MYEF2, TRIP6, MPDZ, ZNF253, NMRAL1, FAM241A, SMARCA2, TGFB1I1, PCGF5, NAV1, LIX1L, ZNF331, RNF135, CARMIL1, HOOK1, RCAN3, MAPK13, BCAR3, ZNF561, ZNF350, SLC26A11, ZNF22, CAV2, MAP1B, PTPN21, AMIGO2, NME3, TBC1D8B, ROBO1, MLKL, LYN, AP1G2, MAP7D3, IFT27, HRH1, TNIK, GRB10, AHR, S100A16, GULP1, QNG1, ZNF614, PTER, BTN3A2, MAP9, GPX8, SMARCA4, FRMD6, CYBA, ENPP4, CUZD1, ARHGAP8, GJC1, RIN2, ZNF175, ULK2, ARAP2, OSMR, ZFP37, MVP, KCNN4, MPZL3, WASF3, TRRAP, ARHGAP42, ZDBF2, CMTM8, ABCC4, PLAGL1, CDC42EP3, GALM, CD9, TRPC1, PRKCZ, SATL1, ARHGEF5, FAM24B, SIGIRR, MYOF, MAP7, GSTM3, CASP4, LCMT2, PSMB8, MYD88, EPAS1, AP1M2, ZNF605, GBP3, ANXA1, LIMCH1, HOMER3, LMNA, TRIM47, MGST2, NECTIN3, ZNF468, OXCT1, CYBRD1, GPR39, GNAI1, TRIM34, GALNT3, ARHGEF10, CDK14, CYB561, ZNF530, MYO1B, MID1, PTPRM, TM4SF1, ID3, INPP4B, ZNF586, TGFBI, TCEA2, DNAJC15, EFNA5, ZNF827, ATP9A, FZD6, ZNF426, ANXA3, C5orf63, SGCE, PHLDA2, DNAJC22, ECHDC2, MDFIC, BASP1, ZNF573, FAM169A, TGFBR2, NT5E, CORO2A, PRRG1, PEG10, TBC1D9, GLI3, TP53, ADGRG1, PTPRK, ZNF304, PRTFDC1, PCNX2, RPP25, SLC39A4, UBP1, SNAI2, SCRN1, PLPP2, ZNF264, ZNF83, MDK, LYPLAL1, OSBPL10, ZFP82, CHFR, MAL2, UBR1, ZNF506, LHFPL6, PRDX2, LGALS3, NCEH1, PRKACB, TNNT1, TANC2, KCNK1, ESRP2, NINL
Column: 12864_2016_2375_MOESM3_ESM.xlsx-S5_-_CCLE_Expression_EPIGENETIC-Unnamed_3

Genes (206): WDHD1, MOCS1, L2HGDH, H2AX, SPTY2D1, PRNP, SYDE1, ZNF175, THRAP3, ZYX, CDT1, KMT5C, CRTAP, ROBO3, PIF1, CCNA2, ZNF709, NRIP1, NIBAN1, DCP1B, GNPDA2, SERPINB6, VAMP8, ZNF597, ZNF75A, NCEH1, XRN2, MCM2, FXYD5, TRIM14, PARP3, ITPRIPL2, CHST10, KIF22, EXO1, LAMB1, MLH1, MLKL, SCHIP1, NME3, TGFBR2, MVP, IVD, XYLT2, ZNF83, BBC3, SNX24, RIN2, EIF2S1, EPM2AIP1, LRP12, GLRX2, SMC4, ZNF420, TRIM4, CENPE, ZNF512, NEK6, SOAT1, CDC42EP3, MCM7, IER3IP1, SPIRE1, TGFB1, FAH, ZNF747, NLRX1, CDK14, RAD54L, TRIM59, MLH3, ZFPL1, RCC1L, PTPRS, POP7, SUSD1, MYD88, CASKIN1, TCEA2, TANC2, DPP7, P4HTM, OXCT1, HOMER3, RNF135, SLC16A1, DCTPP1, TNFRSF12A, RND3, SMARCA4, GNB4, INPP5K, PCNX2, TYMS, NEK9, NAGPA, KIF1C, CSRP1, MND1, ZDHHC2, ZNF785, POLE2, NNT, NDUFA2, VIM, CPPED1, DSN1, PRC1, SIRT2, TUBB6, CCND1, NAV1, PTPN21, LPP, ZSWIM3, TBC1D2, ZNF559, UBE2L6, LAMB2, CYP11B1, PFN2, FAM111A, CYBRD1, ZNF573, TMEM42, SDSL, SP110, NUDT12, EPAS1, NPDC1, PGBD1, S100A10, EAF1, PFDN5, TRPC4AP, SFXN3, LYSMD2, GRB10, ASPM, RRBP1, FLVCR1, ZNF268, RHOC, STK11, LMBR1L, RRAS, LGALS1, PHLDA3, ECHDC1, CAVIN1, PRKCZ, TSPO, RBMS1, MOSPD3, SNRPB, NCAPH, TMEM54, TNFRSF10B, TSPAN13, NR1D2, PAM, PLEKHO1, TCF7L2, TMEM101, MYC, VRK1, PHF11, TLCD5, POLL, DTX3L, FMNL2, YTHDC2, TNFRSF1A, RPS6KA4, BRIP1, PNO1, CENPQ, GJB4, S100A16, CYB5A, NDUFA9, CDC25C, SLBP, TGFB1I1, ELMOD3, BTN3A2, ICAM3, TP53, PCMT1, GNB5, LIX1L, RAB31, ZNF264, TXNDC9, DBNDD2, TMEM64, OSBPL10, ZNF550, MARVELD1, MYO1B, PTPRA, HRH1, KIF15, FANCI, UBE2E2, XPO1
Column: 12864_2016_2375_MOESM3_ESM.xlsx-S6_-_Lu_Benchmarking_-_Exprs-Table_S6_Output_from_the_gene_expression_workflow_BIGEE_mapped_to_genes_from_the_Lu_et_al_publication

Genes (159): EFR3A, GRB10, LGALS1, PRC1, MYC, PFDN5, PFN2, ICAM3, CSRP1, DTX3L, POP7, DNMT1, KIF22, DECR1, FAH, PIGQ, MLKL, H2AX, XRN2, CAV2, FAM111A, ALKBH4, MGLL, KIF15, CCNB1, LGALS3BP, MVP, CYBA, NCEH1, CDCA7, AKR7A2, CHCHD5, DSN1, DDX21, PCNX2, CHCHD10, TSPAN13, PNO1, EPM2AIP1, EAF1, SLC38A1, IVD, ATXN1, SDHAF3, FARP1, CDC25C, BMAL2, MYD88, MND1, SNRPB, MCUB, NDUFA9, CCNA2, RRP7A, EXO1, AMOTL2, CDT1, EGLN2, SKAP2, CDC42EP1, ARHGAP10, LMBR1L, EPDR1, ELOVL5, FANCI, NRIP1, EPAS1, CHRNA5, LYSMD2, TRIM47, AASS, HECTD2, GBP3, ALKBH3, CCDC88A, ARPC1B, MOSPD3, AHNAK, CYB5A, ARHGAP11A, LHFPL6, KIAA1586, CENPQ, ALCAM, HNRNPA2B1, MLF1, SLC75A1, LIX1L, ATP6V0E1, KCNK1, CD320, HOMER3, DPP7, FLVCR1, ARHGEF10, WDHD1, CSTF2T, CCND1, GLI3, LRP12, CDC42EP3, NIBAN1, FYN, HLTF, BBX, SGCE, DCP1B, EMP3, POM121C, TRAF5, FXYD5, SEMA3C, CDK14, LYPLAL1, RUVBL1, CMTM3, HIVEP2, NME3, E2F5, MCM7, SMC4, MYADM, BLVRA, BIN1, KLHL5, CRTAP, BBC3, LIMCH1, PIF1, EHHADH, DBNDD2, CYP11B1, FNBP1, NAP1L5, ATP10D, NCAPH, GLRX2, NAGPA, OGFR, MVD, GSDMD, MCM2, CENPE, ASPM, CAV1, LYN, TYMS, CD44, TMEM117, TRIP6, CHD7, CD9, LRP10, BTN3A2, GSDME, SCRN1, E2F8, TSPO, HTATIP2
Column: 12864_2016_2375_MOESM3_ESM.xlsx-S6_-_Lu_Benchmarking_-_Exprs-Unnamed_1

Genes (56): NUSAP1, FANCM, DNMT1, SKAP2, ZNF766, MRPL17, NCAPH, CRTAP, INPP5K, ARRDC2, FUT5, TRIM14, ZYX, CBX7, DNASE1L3, CCNA2, ZSWIM3, TEX264, TYMS, ARPC1B, LRFN4, NOP56, NTSR2, TUBG1, MTIF2, DSN1, SNRPB, POP7, TBL3, SMUG1, NLRX1, PKN3, PPIB, PARP3, ALKBH4, CSRP1, FZD6, RAB11FIP5, RCAN3, RRBP1, CCNB1, TRIM21, ATP6V0E2, CSDE1, DTL, EIF2S2, B9D2, ARL6IP5, PRC1, PFDN5, H2AX, TAF1D, RNF130, PRICKLE4, ENOSF1, ETFB
Column: 12864_2016_2375_MOESM3_ESM.xlsx-S7_-_Lu_Benchmarking_-_Genomic-Table_S7_Output_from_the_gene_expression_workflow_BEEM_mapped_to_genes_from_the_Lu_et_al_publication

Genes (52): PRDM9, ABCC12, EEF2KMT, CSMD3, CEP170, RIMS2, PRKDC, IGFN1, TPTE, KCNH7, SRRM2, ADAMTS19, COL20A1, DMBT1, ASPM, ASTN2, CACNA1S, BIRC6, OR4F21, PKD1, CACNA1C, IQGAP3, CNTNAP4, CDH9, CAD, MKI67, SPTA1, SMG1, ATR, PLXNA2, ADCY10, KIF21B, DGKB, KRT6C, OR11H12, NLRP3, SI, GOLGB1, ADAMTS20, FSTL5, ZNF536, PCDH15, CENPF, ADAMTS12, DNAH8, HMCN1, DISP1, MUC2, POLQ, EP300, HIVEP3, HTT
Column: 12864_2016_2375_MOESM3_ESM.xlsx-S7_-_Lu_Benchmarking_-_Genomic-Unnamed_1

Genes (210): ANKRD17, ZC3H7B, TPSD1, ZNF714, SMARCA4, PLN, SHROOM2, WNT7B, NUMA1, ZNF426, SAFB, STRN, CYP4F11, ZNF813, MYO18A, NDNF, SLC44A5, ZNF583, HNF1B, KDM4B, SAFB2, IRX5, TRIP6, ZBTB7A, LMTK2, SIX2, TP53, SEC16A, MNX1, FRMD5, UHMK1, RFX1, ZNF462, GPR87, BEND7, FAM90A1, TCEA3, TMEM273, RNF40, HCFC1, ATP13A4, EDC4, ARSL, MTAP, IL31RA, REXO1, ZNF695, ZSCAN18, TAF1L, SUPT6H, REST, MERTK, SLFN12, MED12, PTPRH, SEZ6L2, PRAME, NIPAL2, SFTPA1, LIPH, ZNF28, VPS39, TMEM63C, TSPYL5, HKDC1, GTF3C1, CKMT1A, PDE9A, ZNF304, SELENON, EPHA1, PRMT6, SERINC5, ZNF311, DHX38, GSTT1, PXK, TANC2, LY6K, UBN1, DACT2, ZNF229, USP36, FOXQ1, ZNF665, FOXO3, ZNF646, ROS1, CLIC6, ZNHIT2, ELFN2, AP3D1, TOX3, PTPN23, PCDHA11, LYPD6, SPAG6, RPS28, PROM1, SPTLC3, GREM1, ZNF610, ZNF415, SCAND3, THRB, CNOT12, ACKR1, SGPP2, AMBRA1, DMRTA1, TMEM171, STOX2, RREB1, GSTM1, NUP188, TOR4A, ZNF597, DDI2, MUC16, INO80, TBX4, ERN1, HORMAD1, ZFP28, RPS27, HJURP, SP2, ZNF699, ZNF763, USP49, FREM2, APLF, RBM43, ZNF468, APOOL, YLPM1, DMGDH, GBP3, CRABP2, ZNF625, ABCA12, PTPRU, CTNND1, CNNM1, ZNF619, SETD1A, MGLL, TNNT1, SLTM, TRAM1L1, RPL9, ZNF502, CECR2, ERCC6L2, BMP5, XK, TRIM44, ZNF280B, APOBEC3C, KIAA0408, WLS, SVOPL, SLX4, MADD, YBX2, ARHGAP44, PCDHA13, ZC3H4, RNF212, IGF2BP3, PCSK6, ZNF549, PODXL2, ZNF256, ZDHHC20, MFSD6L, RPAP1, SKI, LGSN, FOXA2, ZNF347, IGSF1, AQP4, B4GALNT4, ZNF366, ZNF550, MYBPHL, ZNF629, TAF15, OR51E1, HNRNPUL2, RNLS, SFTPC, UGT8, TDRD5, ADGRF1, ADGRF4, PHRF1, C1QL3, GOLGA2, L3MBTL4, HIPK3, NMU, EPHX3, PPP1R1B, RBM11, USP12, ATF7IP2, LONRF2, PLBD2
Column: 12864_2016_2375_MOESM3_ESM.xlsx-S8_-_TCGA_LUAD_Genomic_Output-Unnamed_1

Genes (311): MYH6, PCNT, PLCE1, TDRKH, FGD5, MXRA5, ATP11C, GPR158, PREPL, KIF2B, MKI67, PTPRT, DIDO1, FAT1, UGT2B17, KANK4, CHD6, PKHD1, ELOA2, FSCB, NOTCH2, ABCC9, DCC, PCDHGB1, KCNK2, NALCN, MYH4, EPHA6, CACNA1C, SI, OR4N2, CDH12, TAF1L, EPB41L3, YLPM1, TNS1, ABCA13, COL6A6, DNAH11, PTPRK, NRG3, CCKBR, DCHS2, DNAH17, TRHDE, EPHA5, MUC17, MTREX, RUNX1T1, FAM171A1, TRO, INPP4B, OR2W3, OR8H3, CHD5, SLC9A9, MED13L, RIMS4, DNAH3, ATP8A2, LRRN2, ADGRL3, ARID1A, MYOCD, ZNF729, SLITRK1, NPR3, GRIN2B, ADAMTS18, TBX5, DCHS1, LRRTM4, ZNF676, ADGRB3, COL14A1, PKHD1L1, CSMD1, FRMPD1, SHPRH, ARHGAP35, PCDH15, FHOD3, COL19A1, BRAF, KLHL1, LRP2, MUC5B, STK31, PLCL1, OR5W2, ENOX1, OTOGL, HEPH, NLRP8, ZNF385D, NAV3, GRIA1, MYLK, ADAMTS9, F5, COL5A2, HOXB3, OR2M4, SCN3A, NBPF1, ALPK2, SLIT2, SYCP1, CACNA1E, ABCB1, CNTN1, ACTN2, ASTN1, EPHA3, PSG8, SLITRK4, SPEF2, RBM19, CPXCR1, LRP1B, PMFBP1, PAK5, ERBB4, SZT2, NRXN1, DMBT1, COL7A1, CDH11, ITGA4, CHD8, EPG5, DLGAP2, ABCC11, EGFR, DNAH7, ZNF479, TCHH, ADAMTS17, SMARCA4, ATM, KCNT2, CDH7, PAPPA2, ZNF99, UBA6, NEB, SPEN, OGDHL, PRKCB, SDK2, HUWE1, CDKN2A, SDK1, CHD9, KIF4B, LPA, BMS1, TBX15, MYPN, SERPINI2, GABRB3, PTPRN2, KRTAP11-1, BCAN, EPHA7, TMEM200A, GARIN3, VPS13A, GRM1, BAGE3, TBX18, SETBP1, GLI1, SIGLEC9, KCNC2, SLIT1, BAGE4, BTAF1, VPS13B, CENPF, KRAS, IL12RB2, IGF2R, EPHB1, APC, TG, ABCG5, DMD, PKD1L2, PDHA2, PEG3, ASPM, FLT1, DYTN, SYT4, ARID2, LRRC32, TBX22, USH2A, RYR2, MYO18B, DST, LAMC3, XIRP2, ADAMTS3, KIF21A, IL1RAPL1, KCNK10, DDI1, PCDHGA6, LAMB1, SIM1, RXFP1, ALMS1, HYDIN, VCAN, STXBP5L, NCKAP5, CTNNA2, EYS, TTN, COL11A1, TDRD5, ZIC4, OVCH1, ZBBX, PCDH10, FAT4, ROBO2, PCDHB10, NRXN3, STARD8, OR6F1, ARMC3, ANKS1B, COL24A1, ADAMTS5, HDAC4, BRCA2, PLEC, PTPRD, CSMD3, TRPC4, NOVA1, SCN2A, KCNA1, FSTL5, DSCAM, GPR101, TECRL, SETD2, L1CAM, CAD, DNAH9, DNAH5, OR2M2, DCAF12L1, SLC39A12, F13B, MGA, ABCA8, PLCB4, RBM10, ITGAL, GRM7, TRPM2, DCLK3, CDH4, DSG4, CNTNAP5, ZFYVE26, CNTN5, NRCAM, TP53, NF1, ADGRV1, EPHB6, LAMA4, OR4C15, HERC2, TNR, FLG, FRAS1, EP400, GABRA5, SYNE1, AKAP9, IRX1, ANO4, CNTNAP2, STK11, RNF213, OR4Q3, RPGRIP1L, PCDHGA4, NTM, OR10G9, MYO18A, DOCK2, CENPE, LAMA1, KIF1B, DNAH2, PCDHB12, PRG4, WRN, UNC13C, TMTC1, GRID1, DOCK4, FAT3
Column: 12864_2016_2375_MOESM3_ESM.xlsx-S8_-_TCGA_LUAD_Genomic_Output-Unnamed_2

Genes (30): GSTT1, PRKAR2A, EPHA1, DHX38, PPP1R1B, SP2, ZNF366, FOXO3, EPHA10, KDM4B, RFX1, PRMT6, THRB, L3MBTL4, CECR2, FOXA2, MTAP, SAFB, GSTM1, TP53, SMARCA4, SETD1A, HKDC1, TDRD5, ATF2, SAFB2, TAF1L, PHRF1, CTNND1, THNSL2
Column: 12864_2016_2375_MOESM3_ESM.xlsx-S9_-_TCGA_LUAD_Expression-Unnamed_1

Genes (282): STK33, ZNF813, RFX1, ZNF366, GOLGA2, SELENON, GTF2A1, LMTK2, MTAP, HHAT, SUPT6H, SLC44A5, LDOC1, ENTREP1, USP44, APLF, MERTK, ZNF501, SAFB2, SLC22A23, STOX2, ZNF544, ZNF229, ANKRD6, ZNF470, CBLC, ERN1, ATE1, FAM3B, WNT7B, ROS1, ZNF646, PLN, GLB1L2, TNNT1, UGT8, OR51E1, HPN, DUOXA1, ERCC6L2, ZNF597, ETV3, ZNF136, GTF3C1, ZBTB7A, MGAT5, NUP188, LMO3, GNA11, HNF1B, MED12, TSPYL5, PRAME, BEX3, RNF40, TMEM45B, VAV1, ZNF426, SPDEF, PTPN23, PLPP2, SRRM2, RBM10, SEC16A, CRABP2, SDR42E1, EPS8L2, DDI2, EVPL, RORC, SP2, AMIGO1, GALNT3, TACSTD2, RBM11, MADD, DHX38, IRX5, RIPK3, ZNF462, CECR2, SLFN12, PTPRH, MAP9, SVOPL, ZNF772, ZSCAN18, ZNF415, PLXNB2, APOBEC3C, RPS28, EPHA10, ZMYND15, TOR4A, ABCA12, KDM4B, ZFP28, ZNF844, CNOT12, TAF15, MAN2B2, PLXNB3, FUT2, SKI, ZNF28, FOXA2, LGSN, ATF2, HCFC1, STRN, PODXL2, ZNF550, ENPP4, YLPM1, TCEA3, ZNF134, ZNF583, ZNF304, DNAH2, ASXL2, TMEM25, SLFN13, FREM2, STK32A, KCNK1, SCEL, ACKR1, PCSK6, NCOA2, LRCH3, PARD3B, ZNF665, MPZL3, ZFP3, SGPP2, ZNF619, RNLS, B4GALNT4, ARFGEF3, KIAA0408, TMEM61, PHRF1, RBM43, RPS27, PCDHA13, VPS39, ZNF763, CKMT1A, TBX4, ZC3H7B, NKX2-1, ZNF568, TMEM273, ZNF502, NMNAT3, TAF1L, KCNS3, AP3D1, PDE9A, REXO1, HKDC1, HS6ST2, USP12, SLC52A3, RPTOR, TLE2, UBN1, AGR2, GPC4, CAPN8, CCNT1, ZFP82, ARAP2, PLBD2, THNSL2, ZNF592, NMU, TMEM92, TGFBRAP1, RREB1, HIPK3, SAFB, ZNHIT2, SFTPB, TANC2, PRKAR2A, GOLT1A, INO80, ZC3H4, ZNF620, MYO18A, ZNF256, SFTA2, GREM1, ZNF629, CLIC6, SF1, PRMT6, LARGE2, UHMK1, SETD1A, COBL, SH3BGRL2, ARHGAP44, AMBRA1, LIPH, SIGLEC14, TRIP6, USP36, REST, C1QL3, SLC44A4, SYNE4, NEU3, ZNF219, L3MBTL4, EDC4, FAM50B, ZNF773, FOXO3, CYP4F11, CXCL17, ZNF695, NR3C2, SLX4, ACSF3, HNRNPUL2, EPN3, TRIM44, SLC43A3, ZNF610, ACSL5, GSTT1, TMPRSS2, SLC34A2, ST6GALNAC1, SCAND3, ZNF287, BANK1, NSUN7, RPAP1, ZNF714, LONRF2, PXK, NUMA1, ZNF625, IGF2BP3, RASEF, USP49, ZDHHC20, FXYD3, ZNF699, EPHA1, APOOL, GTPBP1, HJURP, ZNF347, NDNF, ZNF468, VWA2, ANKRD17, BMP5, B3GNT3, EPHX3, KLHL9, ATF7IP2, CAPN13, RAB19, SLTM, ILDR1, NAPSA, MGLL, IPMK, PPP1R9A, GBP3, SFTPA1, SHROOM2, SGCA, MYEF2, ZNF320, SERINC5, CTNND1
Column: 12864_2016_2375_MOESM3_ESM.xlsx-S9_-_TCGA_LUAD_Expression-Unnamed_2

Paper: PMC4717622 (part 3 of 3)
